Paper: PMC5651034
Gene lists read by software from the paper's tables and supplementary files (Rummagene). Names were converted to human gene symbols, whatever the organism studied; row order is not kept.

Column: fpls-08-01742.nxml--Chromosome_B_oleracea
Caption: 46 duplications for genotype Kashirka. The respectively concerned target genes are summarized in Table **2**  Gene names, Gene IDs, chromosomal location and normalized coverages for target flowering genes for the two sequenced lines of B. oleraceaScaffold01129C3C6C2C8Chromosome B.oleraceaScaffold00825C4C9C5
Genes (6): C5, C6, C4A, C9, C2, C3
